Paper: PMC5428014
Source: Rummagene, which extracts columns of genes from supplementary tables. Genes are given as human symbols even where the study used another organism, and not in the table's order.

Column: 41598_2017_Article_252.nxml--Gene
Caption: The risk score of each patient were identified as the following: risk score = (**1**)  The Coefficients and p values of each geneLCLAT1WDTC1MINK1TOM1L2AMPD3ENSG00000269386CCDC43
Genes (6): AMPD3, CCDC43, LCLAT1, MINK1, TOM1L2, WDTC1
